Paper: PMC10700646
Gene lists read by software from the paper's tables and supplementary files (Rummagene). Names were converted to human gene symbols, whatever the organism studied; row order is not kept.

Column: mmc1.docx-1-Gene_Symbol
Caption: Multimedia component 1
Genes (18): ATP13A3 CDK5RAP2 CHPF2 CYB5R3 G3BP2 GPAA1 HMOX1 IL17RA IMPDH2 ITGB1 MAT2B NUP214 PLD3 SCAP SLC44A2 STOM TLE3 WASHC4

Column: mmc1.docx-1-Gene_Symbol_1
Caption: Multimedia component 1
Genes (18): ADAM9 COMT CTSL ERC1 FAM8A1 GCC2 HSBP1 MEPCE MFGE8 NDUFB9 NLRX1 NUP58 NUTF2 PLEKHF2 POLA2 SCARB1 SCCPDH SIL1

Column: mmc1.docx-1-Gene_Symbol_2
Caption: Multimedia component 1
Genes (18): ADAMTS1 CHPF CLIP4 DCTPP1 ERO1B EXOSC5 F2RL1 FASTKD5 FBN1 FBN2 FOXRED2 PCSK6 PLEKHA5 TM2D3 TMEM39B TMEM97 WFS1 ZNF503

Column: mmc1.docx-1-Gene_Symbol_3
Caption: Multimedia component 1
Genes (15): CEP112 FBLN5 FKBP10 FKBP7 GDF15 HOOK1 JAKMIP1 MARK1 NAT14 NDFIP2 NINL PLAT PLOD2 STC2 TMPRSS2
